Paper: PMC7930333
Gene lists read by software from the paper's tables and supplementary files (Rummagene). Names were converted to human gene symbols, whatever the organism studied; row order is not kept.

Column: Table_1.XLSX-Exp_1-2_up-regulated_genes-Unnamed_1
Caption: 24 h intervals on day 1–6 after irradiation and determined gene expression by qPCR. **Supplementary Experiments**  Click here for additional data file
Genes (39): F3, GDF15, TXNIP, MGARP, MXRA5, LRRN4CL, GASK1B, SULF2, RGCC, HMCN1, LMCD1, PTX3, IGDCC4, COL11A1, AQP1, MKX, COL8A1, CEMIP, CYP1B1, IFIT1, PAPPA, RASSF2, HSPB3, B3GALT2, LOXL4, TUFT1, USP53, TNFRSF11B, CCN4, SPATA18, CH25H, SUGCT, IL6, DKK2, GLS, CEBPD, FIBIN, ACKR3, RCAN2

Column: Table_1.XLSX-Exp_1-2_up-regulated_genes-Unnamed_8
Caption: 24 h intervals on day 1–6 after irradiation and determined gene expression by qPCR. **Supplementary Experiments**  Click here for additional data file
Genes (109): SULF2, SLIT3, FTH1, MFAP5, USP53, CLIC3, NUPR1, PGRMC2, MAMDC2, GLS, SYNPO2, COL8A1, CEMIP, IFI27, PODNL1, ASPN, FGF2, MKX, ACVR2A, TNFSF4, CEBPD, AQP1, EGR2, RDH10, ACKR3, GRAMD2B, ITGBL1, C3, ECM2, SERTAD4, ACTA2, PDPN, AK4, STC2, IL6, CITED2, LRRN3, AMIGO2, PAPPA, GATA6, PRSS12, COL11A1, DKK2, ADGRD1, LURAP1L, GASK1B, MX1, LMCD1, C1orf198, IFIT1, TUFT1, TXNIP, SOX9, PTX3, LUM, DPP4, DDIT3, IL20RB, STAT4, C11orf96, VGLL3, F3, CTH, FNDC1, FBN2, CCL2, RASSF2, ASS1, ANGPT1, LOXL4, EFEMP1, CYP1B1, SLC7A11, HMCN1, SPATA18, ROR1, CSTA, SGCD, CDH10, IGDCC4, PSG5, CH25H, PLCB4, COL12A1, HAPLN1, ADM, B3GALT2, CCN4, MXRA5, HSPB3, DAB2, GDF15, RGCC, TPD52L1, PRSS23, JAM2, WNT5A, NUAK1, DDIT4, LRRN4CL, ARRDC4, SESN2, CHAC1, RCAN2, MGARP, MME, FIBIN, PLSCR4, TNFRSF11B

Column: Table_1.XLSX-Exp_1-2_up-regulated_genes-Unnamed_15
Caption: 24 h intervals on day 1–6 after irradiation and determined gene expression by qPCR. **Supplementary Experiments**  Click here for additional data file
Genes (176): SUGCT, PLSCR4, THBS3, CAVIN2, DRAM1, CSTA, COL4A1, IFI27, SULF2, COL8A2, ADGRD1, BEX4, DPP4, ROR1, PODN, PAPPA, PDPN, TUFT1, ADRA2A, FAT4, SGCD, COL8A1, HAPLN1, COL11A1, NUPR1, MGARP, RASSF2, COL15A1, STAT1, TM4SF20, LOXL4, HHAT, C3, TENM2, CCN4, NNMT, SLIT3, KCNE4, USP53, TXNIP, RHOBTB1, GASK1B, PRSS12, TNFRSF11B, GATA6, ASS1, GLS, NCOA7, PCK2, SELENOP, LMCD1, THBS2, COL12A1, LIMCH1, IL20RB, ABCA1, AQP1, IFI6, C11orf96, CCL2, WNT5A, STAT4, B3GALT2, PSG5, EFHD1, PPL, SERAC1, TPD52L1, HSPB3, PPP1R14A, GABARAPL1, BRINP1, ITGBL1, SPATA18, TRIB3, LRIG3, MAMDC2, PDGFRL, MME, DKK2, RCAN2, FMOD, PNRC1, HMCN1, JAM2, MXRA5, ANGPT1, LRRN4CL, MKX, ACVR2A, RARRES2, TSC22D3, GRAMD2B, FIBIN, ACKR3, ASPN, TRIM22, STC2, LURAP1L, RGCC, ADAMTS5, FNDC1, ABCA8, ZMAT3, EFEMP1, VDR, PGRMC2, CEBPD, ALPK2, LRRN3, GDF15, FBXO32, DDIT4, CLIC3, CEMIP, CTH, PDGFD, TNS3, CDKN1A, DEPTOR, IGFBP3, PODNL1, STAC, IGDCC4, MEST, SLC7A11, HSPA4L, DHRS3, DTX4, NUAK1, PTX3, TNFSF4, LUM, FTH1, CDH10, SLC22A15, FLG, ARRDC4, FBN2, IL6, C1orf198, GPC4, STMN2, AK4, SYNPO2, MFAP5, ACTA2, FAM20A, CYP1B1, SLC46A3, CH25H, PRSS23, TMEM119, CHAC1, SESN2, CPE, SERTAD4, DDIT3, MYL9, ABCA5, AMIGO2, APOD, ECM2, C1S, ITGA11, CDKN2B, RDH10, CNN1, IFIT1, SFRP2, EDIL3, VGLL3, DAAM2, ADM, ABHD4, EGR2

Column: Table_1.XLSX-Exp_1-2_up-regulated_genes-Unnamed_22
Caption: 24 h intervals on day 1–6 after irradiation and determined gene expression by qPCR. **Supplementary Experiments**  Click here for additional data file
Genes (178): PCK2, PLSCR4, LRRN3, IL6, IGFBP3, TRIM22, THBS2, ACKR3, HAPLN1, ARRDC4, FBN2, JAM2, GLS, GABARAPL1, CH25H, CYP1B1, MEST, TSC22D3, IFI27, GDF15, LIMCH1, MX1, CEBPD, NUAK1, SPATA18, C3, AK4, DTX4, HHAT, CEMIP, VGLL3, ADGRD1, PTX3, PRSS23, WNT5A, IL20RB, RHOBTB1, FBXO32, SLC46A3, PNRC1, DHRS3, RGCC, STMN2, COL8A1, ZMAT3, FAM13C, BRINP1, ECM2, TMEM119, PODNL1, ITGBL1, MAMDC2, ASPN, ADAMTS5, USP53, PLCB4, SFRP2, FNDC1, IGDCC4, ACTA2, FTH1, CPE, LMCD1, DRAM1, H2BC5, NATD1, ROR1, MFAP5, PPL, DKK2, EFEMP1, TLCD2, CCN4, MGARP, C1orf198, TPD52L1, TNS3, LACC1, SERAC1, STAT4, LURAP1L, ADM, ACVR2A, RARRES2, KRT7, SLC22A15, B3GALT2, ITGA11, TNFRSF11B, STAC, BEX4, ABCA8, CNN1, CDKN1A, NCOA7, PRSS12, PSG5, EGR2, MXRA5, EFHD1, CLCA2, STAT1, CHAC1, ASS1, GATA6, LRIG3, ALPK2, TUFT1, FLG, CCPG1, TNFSF4, DDIT3, COL15A1, CLIC3, LUM, INTU, SESN2, SLC7A11, CSTA, HMCN1, PAPPA, SGCD, DDIT4, PODN, STC2, GASK1B, CDKN2B, TM4SF20, DAAM2, HSPA4L, GRAMD2B, PDPN, EPAS1, SELENOP, MME, SERTAD4, LOXL4, THBS3, FIBIN, ABCA1, DPP4, SLC40A1, SULF2, COL8A2, NUPR1, FAM20A, TXNIP, PPP1R14A, CAVIN2, APOD, CD36, FUCA1, RASSF2, SYNPO2, GPC4, AMIGO2, TRIB3, CCL2, COL12A1, C11orf96, CDH10, AQP1, RCAN2, HSPB3, LRRN4CL, SLIT3, RDH10, COL11A1, MKX, VDR, COL4A1, PGRMC2, NNMT, DEPTOR, ABHD4, IFIT1, ABCA5, ANGPT1

Column: Table_1.XLSX-Exp_1-2_up-regulated_genes-Unnamed_29
Caption: 24 h intervals on day 1–6 after irradiation and determined gene expression by qPCR. **Supplementary Experiments**  Click here for additional data file
Genes (102): SULF2, IL7, FDXR, CDKN1A, FAM20A, PDGFD, THRB, C1R, DPT, CREG1, FBLN1, CTSF, CFB, CSTA, LRIG3, PLXDC1, MFAP4, ABCA6, SLC9A9, SNED1, VIT, PLK2, PTGDS, ANK2, PRSS23, ASPA, SLC40A1, OGN, KCNJ2, CPE, CYP3A7, SERPING1, CCN5, BRINP1, OMD, CLCA2, BTG2, SPATA18, PODN, ADH1B, GCH1, CLEC3B, GADD45A, PROS1, PGF, PPM1D, ABCA8, CLEC2B, PDGFRL, OLFML1, EPAS1, ADAMTS5, MAN1C1, COL15A1, LRRN4CL, RDH10, SOD3, APOD, PLEKHG1, GDF15, LYNX1, ASPN, OLFML2A, DNAI3, ZMAT3, SLIT3, ADRA2A, ST8SIA1, TMEM176B, C3, PDPN, PPL, PLSCR4, C1S, SESN1, COL21A1, MGARP, FAM13C, PTX3, CHI3L1, MEST, PHEX, TP53INP1, RRAD, SELENOP, RUBCNL, RSPO3, FXYD1, COL14A1, IGDCC4, EFEMP1, ACKR3, IL12A, ECM2, FBLN2, IL20RB, NYNRIN, PLTP, HSPA4L, CFD, SFRP2, XG

Column: Table_1.XLSX-Exp_1-2_down-regulated_genes-Unnamed_1
Caption: 24 h intervals on day 1–6 after irradiation and determined gene expression by qPCR. **Supplementary Experiments**  Click here for additional data file
Genes (171): TTK, G0S2, PARPBP, CENPM, BLM, NUF2, WDHD1, DBF4, DCK, RAD54B, ZWINT, RASD2, EXO1, DDIAS, DEPDC1, CCNB1, PRR11, NEIL3, SMC2, VRK1, TOP2A, GAS2L3, KIF4A, ASF1B, PTTG1, ARHGAP11A, CDT1, RRM2, RFC4, FEN1, TPX2, BUB1, HAS1, CENPF, NCAPD2, GTSE1, PCLAF, NCAPG2, KIF14, MCM2, MCM7, CCNE2, GPAT3, CENPU, DEPDC1B, SPC25, GINS2, RFC3, ID1, SHCBP1, PLK1, FANCI, TMPO, TM4SF1, CDCA5, PODXL, H4C3, GMNN, HMMR, CDC6, NCAPG, IL33, KIF18A, MAD2L1, CDCA8, DIRAS3, CKS2, MCM10, TRIP13, HAUS8, CENPL, ORC1, FBXO5, GEN1, BARD1, CCNA2, KNSTRN, CDCA2, AURKA, CENPA, ANLN, CDC45, CENPK, NCAPH, RNASEH2A, TACC3, CENPQ, KNL1, OIP5, FIRRM, KIF23, CCNB2, CENPE, UBE2T, PIMREG, MND1, NDC80, BRIP1, KIF11, BRCA1, GRB14, POLE2, BIRC5, LMNB1, PBK, SLCO4A1, CDC20, GINS1, CDC25C, ID4, WDR76, NUSAP1, ESM1, ABTB3, BUB1B, DLGAP5, SKA3, E2F7, SGO2, PRC1, MTFR2, THBD, FRMD3, SPAG5, PSRC1, BORA, NEK2, CENPW, CDCA3, CENPH, E2F8, MCM5, KIF15, PRIM1, NOG, KIF20B, ASPM, KIF18B, CEP55, GINS3, CDKN3, ZNF367, SALL1, MKI67, EZH2, SMC4, KIF2C, DNAJC9, CDK1, STIL, NEMP1, RAD51AP1, HES1, FOXM1, PSMC3IP, TCF19, ORC6, PLK4, KIF20A, CKAP2L, DTL, SACK1D, HMGB2, SSX2IP, APOBEC3B, MELK, ATAD2, SKA1, RACGAP1, HJURP, UBE2C

Column: Table_1.XLSX-Exp_1-2_down-regulated_genes-Unnamed_8
Caption: 24 h intervals on day 1–6 after irradiation and determined gene expression by qPCR. **Supplementary Experiments**  Click here for additional data file
Genes (229): CCNB2, FRMD3, PSMC3IP, ID1, POLE2, EXO1, RAD54B, BUB1B, LIN9, RFC4, MCM10, NCAPD2, ZWINT, ARHGAP11A, MCM5, PRIM1, ZNF367, MCM3, ATAD2, PODXL, NCAPH, BLM, PTGER2, DBF4, TNFRSF1B, GPAT3, CDC20, PSRC1, KIF2C, TYMS, RNASEH2A, MAD2L1, ORC1, TM4SF1, E2F7, CDC25C, SPC25, GINS1, CCNB1, GRAMD1C, GEN1, ITGA6, SMC4, MCM2, MCM4, ZNF536, RRM2, APOBEC3B, NEMP1, ABTB3, CHAF1B, FOXM1, NEIL3, VRK1, DIRAS3, DDIAS, CCDC77, TRIP13, BRCA1, RACGAP1, MCM7, BIRC5, KNTC1, RGS4, SMC2, FEN1, PRC1, PCLAF, KNSTRN, KIFC1, UBE2C, CCNA2, MND1, SFR1, NDC1, DNAJC9, CENPU, SSX2IP, TMEM158, BORA, ZWILCH, SKA3, EZH2, TACC3, FIRRM, PTTG1, MIS18A, MKI67, CDT1, ASPM, PRKAR2B, LRR1, NUF2, CNIH3, UBE2T, ECT2, TPX2, CENPQ, PBK, CENPM, PKIA, MMP10, ANLN, TFPI2, KIF23, RAD51AP1, KNL1, PNP, KIF22, FBXO5, HAS1, CENPE, KIF15, G0S2, CHEK1, CDCA5, TK1, DEPDC1B, RFC3, WDHD1, STIL, CDC45, ADTRP, KIF20B, GINS4, GMNN, KIF14, NETO2, SACK1D, DTL, HMMR, GRB14, POLA1, IL33, BUB1, BRIP1, FAM107B, MTFR2, CDKN3, MASTL, ASF1B, FANCG, PIMREG, NOG, CDC7, HELLS, DCK, ITGA2, SHCBP1, KIF4A, AURKA, POC1A, NDC80, CDC6, MELK, BDKRB1, SPC24, RASD2, CKAP2, THBD, ERCC6L, SGO2, RFC5, NCAPG2, PLK4, CKAP2L, FCRLB, KIF18B, E2F8, TJP2, HAUS8, PRR11, NCAPG, ID4, HJURP, EDNRA, HMGB2, PARPBP, KIF20A, DDIT4L, RADX, ESM1, ESPL1, DLGAP5, CENPL, CXCL5, CENPF, CENPH, WDR76, TMSB15A, BARD1, KIF18A, H2AX, CKS2, CENPW, STC1, SPAG5, GINS3, LMNB1, GAS2L3, ORC6, GTSE1, KIF11, CENPK, TRAIP, SKA1, TTK, CDCA3, CDK1, RNF128, FIGNL1, CDCA2, GINS2, TOP2A, TCF19, DEPDC1, FANCI, CEP55, SALL1, CCNE2, PLK1, NUSAP1, CENPA, OIP5, ID3, CDCA8, NEK2, LRP8, BCL2A1

Column: Table_1.XLSX-Exp_1-2_down-regulated_genes-Unnamed_15
Caption: 24 h intervals on day 1–6 after irradiation and determined gene expression by qPCR. **Supplementary Experiments**  Click here for additional data file
Genes (277): SKA1, ECT2, RAD51AP1, DUSP6, TK1, KIF15, PENK, ANLN, BMAL2, CDC45, ERCC6L, NCAPH, FIGNL1, NUSAP1, WDR76, NOG, SPAG5, SPC24, PHF19, PCLAF, TBX3, RACGAP1, TMEM158, SALL1, SMC4, CENPK, DLGAP5, ABTB3, TTK, KIF14, CENPQ, THBD, POLQ, FOXM1, ARHGAP11A, CCDC77, GLCE, MCM7, CHEK1, CDK1, PNP, DTYMK, ESM1, KIF11, PHLDA1, NET1, NEMP1, RFC5, MCM4, STEAP1B, KNTC1, ITGA2, SNAI1, GEN1, DEPDC1, NEK2, CENPU, HELLS, FOXQ1, DIRAS3, DNAJC9, CDKN3, RFC3, PSRC1, NCAPG2, SERPINB2, POLE2, FGF5, CDT1, G0S2, PLK4, MIS18A, HJURP, IL33, CDC7, STIL, TACC3, PSMC3IP, HAUS8, MCM5, OIP5, CDCA4, TCF19, VRK1, KNSTRN, SH2B3, CKAP2L, TFPI2, KIF23, ZWINT, POLA1, FCRLB, CEP55, CCNE2, CENPE, CXCL5, CDC25C, DDIT4L, CXCL8, RNF128, GRAMD1C, PTGER2, GTSE1, EZH2, DNMT1, CDK2, GMNN, WDHD1, SLC35F3, KIF18A, CD274, KIF18B, GINS2, HAS1, SPRY2, MCM3, NCEH1, RGS4, CCNB1, DNASE1L3, MTFR2, ZWILCH, CNIH3, PARPBP, TOP2A, ID1, SPC25, GRB14, ZNF536, AURKA, DTL, ASF1B, LRP8, DKK1, EXO1, ID3, FRMD3, FANCI, PBK, PODXL, E2F8, BORA, CDCA3, CHAF1B, H4C3, HAUS1, SKA3, MLPH, SACK1D, BUB1, SHCBP1, KIF2C, RNF182, CENPW, STC1, CDCA2, NCAPD2, ITGA6, CENPF, CHAC2, LIN9, GINS3, TJP2, PRC1, PIMREG, KIF20B, TRAIP, RFC2, MMP10, UBE2T, MELK, CDCA8, ATAD2, CDCA5, SMC2, MMP12, MCM10, MASTL, PDSS1, RFC4, RAD54B, DNER, POC1A, PRR11, PRIM1, KIF20A, KRTAP2-3, BIRC5, MTAP, CDC6, GINS4, CENPH, NDC1, DDX39A, GINS1, MAD2L1, KIF22, SSX2IP, APOBEC3B, DONSON, SGO2, EDNRA, GPAT3, MKI67, LMNB1, ESPL1, PRKAR2B, SMTN, FEN1, CENPA, BLM, MND1, CCNB2, E2F7, SPRY4, FBXO5, CKAP2, CIT, ADTRP, NEIL3, HAUS3, DEPDC1B, GAS2L3, NUP35, CENPL, S1PR1, RNASEH2A, CCNA2, BRCA1, TPX2, ORC6, DSN1, CEP128, TMSB15A, FIRRM, CKS2, VAT1L, PLK1, ASPM, MT1M, SCUBE3, BUB1B, RASD2, DCK, RFWD3, KIF4A, DBF4, NCAPG, NDC80, PLEK2, FANCG, CHTF18, HMMR, TM4SF1, MCM2, NETO2, RRM1, ZNF367, HMGB2, TNFRSF1B, UBE2C, NUF2, CXCL3, LRR1, TRIP13, CENPM, PTTG1, ORC1, BARD1, CDC20, RRM2, DDIAS, TTF2, BRIP1, TYMS, KNL1, EPHB1

Column: Table_1.XLSX-Exp_1-2_down-regulated_genes-Unnamed_22
Caption: 24 h intervals on day 1–6 after irradiation and determined gene expression by qPCR. **Supplementary Experiments**  Click here for additional data file
Genes (295): SACK1D, BDKRB1, MKI67, CDCA8, UBE2T, PCLAF, CDT1, MND1, GEN1, DSN1, ID3, KIF18B, KNL1, RRM2, PARPBP, PRKG2, CDC7, NCAPG, H2AX, THBD, CDC6, HAUS1, SPRY4, GRAMD1C, FAM107B, GRB14, MTAP, CCDC15, KIF18A, ECT2, LMNB1, KRTAP2-3, HJURP, SKA1, ZNF536, FGF5, H4C3, DDX39A, G0S2, SHCBP1, WDHD1, DIRAS3, PIMREG, STEAP1B, POLQ, RFC2, GINS2, BMAL2, ETV1, NOG, NCAPH, KIF15, GINS1, ITGA2, EXO1, NEMP1, ORC1, CCNE2, MYO10, TROAP, FBXO5, PHLDA1, DTYMK, KIFC1, NUF2, DEPDC1B, ASF1B, KIF22, GTSE1, DDIT4L, LMNB2, PLK1, BLM, NET1, ORC6, TPX2, PENK, TM4SF1, CENPF, RFC3, CHAC2, ADTRP, CEP128, ZNF367, ATAD2, NCAPD3, SPC24, DCLRE1B, MCM5, HAS1, DNER, CXCL5, BRIP1, IL33, DLGAP5, PDSS1, GPAT3, CENPK, STC1, E2F7, FOXM1, TACC3, CDC25C, RFC5, RASD2, TMSB15A, MCM3, RMI2, SMC4, NEURL1B, RFC4, HAUS8, PRR11, PSRC1, CENPU, HMMR, CHTF18, CNIH3, FCRLB, HELLS, CENPL, LIN9, PLEK2, DTL, EPHB1, MAD2L1, NETO2, MCM7, FEN1, MET, PRIM1, SKA3, PODXL, TJP2, HYLS1, LRRC8C, FRMD3, NUSAP1, SALL1, CKAP2, BARD1, MARCKSL1, MTFR2, RACGAP1, RAD54B, ESM1, GINS3, CD274, KNTC1, STIL, CENPW, TK1, NCAPG2, CCNA2, RBL1, SCARA3, TRAIP, POLE2, BORA, BIRC5, ASPM, POLA1, FOXQ1, DBF4, UBE2C, TFPI2, EDNRA, SPRY2, NEK2, RPL39L, RAD51AP1, RNF128, EZH2, MMP12, DEPDC1, ZWILCH, DDIAS, PTTG1, SPAG5, PRKAR2B, MASTL, NUP35, TYMS, HMGB2, CDC20, VAT1L, KIF20B, CXCL8, PNP, RGS4, MMP10, KIF2C, CKS2, MELK, NDC1, VRK1, CXCL3, NSD2, CIT, TCF19, RRM1, NEIL3, SPIN4, PBK, KIF23, TOP2A, TRIP13, SMC2, ESPL1, KIF14, ID1, DNASE1L3, TIPIN, CKAP2L, SPC25, DNAJC9, ERCC6L, ZWINT, MLPH, NCAPD2, RFWD3, KIF11, ARHGAP11A, CHEK1, CDKN3, SSX2IP, LBR, BRCA1, AURKA, PHF19, LRR1, CDK2, DKK1, PLK4, CENPN, CENPM, NEFM, KIF20A, CDCA2, CENPQ, CDCA4, CDCA5, CHAF1B, ITGA6, TMEM158, RNASEH2A, PTGER2, BCL2A1, MCM10, BUB1, WDR76, MCM4, FIRRM, GAS2L3, CCNB2, MCM2, GINS4, SGO2, CCNB1, ANLN, POC1A, NCEH1, SNAI1, TTK, CENPE, CDCA3, SCUBE3, ABTB3, ANP32E, BRI3BP, KNSTRN, PSMC3IP, GMNN, CDC45, DUSP5, CENPH, OIP5, S1PR1, NDC80, CENPA, CEP55, FIGNL1, BUB1B, DCK, KIF4A, LRP8, SAPCD2, FANCG, FANCI, MIS18A, DNMT1, E2F8, PRC1, APOBEC3B, CDK1

Column: Table_1.XLSX-Exp_1-2_down-regulated_genes-Unnamed_29
Caption: 24 h intervals on day 1–6 after irradiation and determined gene expression by qPCR. **Supplementary Experiments**  Click here for additional data file
Genes (212): CHAC2, RNASEH2A, MCM10, ISG15, ANP32E, GINS4, ANLN, MX1, SGO2, VRK1, MCM7, RACGAP1, CDT1, DTYMK, MCM4, FEN1, ECT2, ITGA6, CCNB1, AURKB, CDCA3, NTM, ZWINT, CDC25C, KRT34, RFC3, HAUS8, TK1, KIF2C, KIF11, ARHGAP11A, NDC80, FIGNL1, ATAD2, IFI44L, CKAP2, CXCL5, SHCBP1, GTSE1, DDIAS, HMMR, E2F8, PRC1, OIP5, SKA3, CENPF, MTFR2, KRTAP1-5, CCNB2, MMP1, GGH, MCM3, CHEK1, DEPDC1B, CDC20, CENPN, KIF18A, SMC2, KIF4A, RFC5, CEP55, GINS3, TMPO, DBF4, SACK1D, OXTR, NEIL3, TMSB15A, TJP2, CDC45, GINS1, APOBEC3B, SAPCD2, MASTL, ZWILCH, CDC7, RFC4, MIS18A, GAS2L3, ZNF367, POLE2, LMNB1, KNSTRN, CENPL, KRTAP2-3, FOXM1, LMNB2, NCAPG, PIMREG, POLA1, CDCA5, TRAIP, DLGAP5, DNAJC9, CKAP2L, PTTG1, ASPM, NUSAP1, TACC3, BUB1B, OAS3, ESPL1, SPC24, NUF2, DDX39A, MKI67, NDC1, CCNE2, GINS2, MCM2, KIF18B, TFPI2, CDCA2, PLK1, NEK2, POLQ, KRTAP1-1, BRCA1, CKS2, THBD, CENPU, TCF19, WDR76, CENPK, CENPE, TSPAN13, BRIP1, LRP8, LRR1, TTK, NEURL1B, CCNA2, DEPDC1, BIRC5, TOP2A, SPAG5, PRR11, PSMC3IP, CDCA8, BLM, ORC6, ESM1, TRIP13, RRM2, FBXO5, KNL1, HERC6, CENPA, TPX2, CDKN3, RAD54B, BMAL2, BORA, AURKA, DSN1, HELLS, RAD51AP1, MMP12, CENPW, SCUBE3, WDHD1, EZH2, CDK1, PRIM1, DNER, ASF1B, ERCC6L, SSX2IP, MND1, STIL, SPC25, MAD2L1, BARD1, PARPBP, PODXL, MCM5, PBK, ORC1, ID1, CDC6, KIFC1, UBE2T, DTL, EXO1, NCAPH, KNTC1, FANCI, NCAPG2, MELK, PRKAR2B, SKA1, GMNN, PSRC1, TROAP, CENPM, KRT19, KIF14, PCLAF, PLK4, KIF22, BUB1, MYBL1, HJURP, CENPH, NCAPD2, FIRRM, UBE2C, KIF23, KIF20A, KIF20B, TM4SF1, KIF15

Column: Table_1.XLSX-Exp_3-5_up-regulated_genes-Unnamed_1
Caption: 24 h intervals on day 1–6 after irradiation and determined gene expression by qPCR. **Supplementary Experiments**  Click here for additional data file
Genes (120): HMCN1, ACKR3, LRRN4CL, SFRP2, CCN5, RUBCNL, LMCD1, FAM20A, CEMIP, TRIM22, TUFT1, ZMAT3, CDC42EP5, PDPN, MAN1C1, ARRDC4, PPL, CTSO, CYP1B1, SPATA18, ITGBL1, MX1, PLXDC1, DDIT4, ASS1, MME, NUPR1, QPCT, THBS2, BEX4, GSN, ABAT, IFIT1, PNRC1, TNFRSF11B, CEBPD, COL11A1, ECM2, KCND2, STC2, PDGFRL, TMEM119, SLC40A1, HSPA4L, C1S, H2BC21, EPSTI1, FUCA1, ANKRD29, IGDCC4, ZNF436, ABCA8, GDF15, SGCD, CDH10, SGIP1, STAT4, SLIT3, STAT1, FIBIN, FNDC1, IL6, MKX, LOXL4, COL8A1, COL12A1, RRAD, AQP1, TMEM35A, RGCC, C1orf198, TXNIP, RSPO3, GALNT5, CCN4, ANK2, RASSF2, FBLN1, THBS1, ADGRD1, POSTN, SULF1, PDCD4, FMO1, PAPPA, FTH1, PLSCR4, MGARP, IL20RB, LUM, GABARAPL1, DPP4, LURAP1L, APOD, OSR2, ANGPTL2, SELENOP, NNMT, PTX3, MXRA5, QPRT, COL15A1, CLIC2, ASPN, IFIT2, IFIH1, HSPB3, LRRC32, SULF2, ABCA6, RCAN2, FAP, GASK1B, REV3L, CH25H, IRAG1, MX2, CPE, EFEMP1, CSTA

Column: Table_1.XLSX-Exp_3-5_down-regulated_genes-Unnamed_1
Caption: 24 h intervals on day 1–6 after irradiation and determined gene expression by qPCR. **Supplementary Experiments**  Click here for additional data file
Genes (195): TM4SF1, APOBEC3B, NDC80, CDC25C, TOP2A, KIFC1, NEK2, CDC45, MCM10, LCE3D, NUSAP1, TTK, KIF18B, MCM5, KIF23, RAD51AP1, IL33, PLK1, KIF15, ESPL1, DNAJC9, CCNA2, ORC6, CDCA8, HMMR, E2F7, KNL1, KIF2C, HELLS, CDC7, CHAF1B, SPC24, CENPM, PSMC3IP, BRCA2, GINS3, GINS2, PLK4, PBK, PRIM1, KIF20A, EXO1, UBE2C, E2F8, PRC1, WDR76, ID1, SSX2IP, PARPBP, BLM, CDCA3, RRM2, PODXL, NCAPH, KIF4A, FZD8, IVL, HJURP, NOG, POLQ, STC1, BRCA1, ORC1, SPC25, THBD, PCLAF, DIRAS3, ARHGAP11A, UBE2T, INSC, SKA3, ZNF367, CENPK, FRMD3, GINS4, KIF14, CXCL8, ATAD2, MCM3, DLGAP5, CCNB1, MYBL1, ITGA6, CDT1, CENPW, NEIL3, CDC20, GPAT3, CDC6, ZWINT, NDC1, KIF11, RAD54B, CHAC2, ID4, CHTF18, SPRY2, ABTB3, DCK, BCL2A1, FBXO5, SHCBP1, WDHD1, CDK1, PIMREG, SGO2, CENPA, NEFM, BUB1, CENPH, RFC5, HAS1, KIF20B, TCF19, SPRY4, GTSE1, KRTAP2-3, RFC3, FIRRM, FANCI, ERCC6L, MAD2L1, ESM1, LMNB1, HAUS8, CCNB2, TAGLN3, MCM7, CXCL5, CDCA5, RNASEH2A, CCNE2, MND1, NCAPG2, EZH2, CDKN3, STIL, MASTL, DEPDC1B, CEP128, SKA1, GRB14, KIF18A, MCM2, KNSTRN, MTFR2, HBEGF, CENPF, GMNN, FOXM1, PTTG1, MKI67, CENPE, AURKB, DDIAS, BARD1, TRIP13, CENPQ, CDCA2, CD274, NCAPG, GAS2L3, NUF2, MMP10, ASF1B, SACK1D, DTL, RFC4, SPAG5, TPX2, BORA, BIRC5, DEPDC1, POLE2, BUB1B, FEN1, BNC1, ASPM, FIGNL1, ITGA2, TMPO, CENPU, BRIP1, CKAP2L, AURKA, AUNIP, CIP2A, CEP55, RNF182, MELK, TACC3, GINS1, OIP5, RACGAP1, ANLN
